Source: Rummagene, which extracts columns of genes from supplementary tables. Genes are given as human symbols even where the study used another organism, and not in the table's order.

Genes (299): AAK1, ACSL3, ACTR10, ACVR2B, ADGRG6, AFF4, AGMO, AGPS, AK2, AKR1B1, ALG9, ANKFY1, ANKRD34A, ANKS1B, ANTXR2, ARCN1, ARHGAP25, ARHGEF12, ARHGEF3, ARK2N, ARL1, ARL15, ARL3, ASPN, ATP11B, BAZ1B, BCL7A, BDH2, BIVM, BNC2, BTBD7, C1orf162, C2orf42, CACNA1C, CARNMT1, CAV2, CD37, CDADC1, CDC42SE1, CFI, CHERP, CHIC1, CHL1, CHST7, CLEC3A, CLIC5, CLSTN3, CLTC, CREB3L4, CREB5, CSMD2, CTBP2, CXCL8, DAG1, DCTD, DDO, DENR, DHDDS, DLK2, DNM3, DNMT1, DPY19L1, DTX4, DUSP6, EIF2B1, EN2, EPB41L5, EPG5, ERC2, ERMAP, ESR1, ESRRG, EXOC5, FAM43A, FBXL17, FBXL18, FBXO45, FDXACB1, FHOD3, FRAS1, FTH1, FZD5, GABRA2, GATAD2B, GDF6, GID4, GLS2, GNG11, GNPDA2, GPX6, GTF2I, HBP1, HDAC9, HELZ, HIF1AN, HIPK2, HLF, HLTF, HNRNPDL, HOXC5, HSPB1, HTR1D, IGFBP3, IL1A, INSM1, INSR, IRF4, ITGA1, KANK4, KAT6A, KCNMB2, KLF3, KLHL42, KLHL6, KPNA1, KPNA3, KYNU, LAMP2, LASP1, LDB3, LGI3, LHFPL4, LIMCH1, LRRC10, LY6E, LYZ, MAGI2, MARCKS, MBTD1, MED17, MEIS2, METTL15, MEX3B, MIA2, MIPOL1, MIS18BP1, MMP12, MOBP, MOCS3, MPPE1, MRTFB, MS4A1, MTM1, MTPN, MTUS1, MTX3, MYBPH, NAALADL1, NAMPT, NASP, NAV1, NEGR1, NOL6, NR1D1, NR2C2, NRSN1, NTS, NUFIP1, OGN, OLIG3, OPN3, OPTN, ORMDL2, P3H2, PABIR2, PAIP1, PALS1, PAQR4, PBRM1, PCBD1, PCGF5, PDCD6IP, PDE5A, PDIK1L, PDPN, PDYN, PGAP1, PHLDA1, PIANP, PICALM, PKN2, PLEKHS1, PLPPR5, PLXNB2, PM20D2, POFUT1, POPDC1, PPP1R14C, PRRC2B, PRRC2C, PRTFDC1, PSMD1, PXDN, QTMAN, RAN, RBM39, RBX1, RCAN2, RFX4, RGS18, RGS7BP, RNF125, RNF2, ROBO1, RS1, S100PBP, SALL1, SAMD9L, SCD, SCN1A, SCN2A, SCYL2, SENP5, SEPTIN11, SHMT1, SKAP2, SLC10A1, SLC17A3, SLC22A15, SLC22A7, SLC25A35, SLC26A8, SLC35E4, SLC35F1, SLC4A4, SMG9, SNX30, SORT1, SOX4, SP1, SPICE1, SRP72, STIL, STK40, STX16, STX2, SUN1, SUSD4, TANK, TAOK2, TARS3, TASOR, TC2N, TCERG1, TCHHL1, TENT4B, TET2, TET3, TFB1M, TGIF2, THAP2, TIA1, TMED10, TMEM33, TMEM62, TMPRSS11D, TMT1B, TOB2, TOPBP1, TPP1, TRAF3, TRAPPC6B, TRPS1, TRPV1, TSC22D2, TTL, U2SURP, UBA2, UBE2B, UPP2, URI1, USP42, USP48, VGLL3, VPS26A, WAC, WAPL, WDR33, WNK1, YAF2, YAP1, YPEL2, YTHDC1, ZBTB34, ZBTB43, ZC3H12B, ZC3H6, ZCCHC14, ZDHHC6, ZEB2, ZFHX4, ZFP36, ZFYVE16, ZMYM3, ZNF292, ZNF512B, ZNF592, ZNF644, ZSWIM7
Column: mmc1.xlsx-TargetScan-Unnamed_32
Caption: results of the all target genes according to of each miRNA are given in **Table S1**  Table S1SARS-CoV-2 miRNA targets according to miRDB, TargetScan and miRanda analysis

Genes (978): AAK1, ABCA1, ABCG4, ABHD2, ABL2, ACAP2, ACBD5, ACSL4, ACTR1A, ACVR1B, ADAM9, ADAMTS5, ADAMTSL2, ADAR, ADIPOR2, ADRA1B, AEBP2, AEN, AFF1, AFF2, AFF4, AFG1L, AGFG2, AGO1, AHNAK, AHRR, AJUBA, AKAP11, AKAP13, AKT3, ALX4, AMER2, AMPD3, ANKFY1, ANKH, ANKIB1, ANKRD12, ANKRD13C, ANKRD29, ANKRD50, ANKRD52, ANKRD9, ANO6, AP2B1, AP3D1, APBB2, APCDD1, APP, APPL1, ARAP2, ARHGAP1, ARHGAP12, ARHGAP26, ARHGAP35, ARHGAP42, ARHGEF10, ARHGEF11, ARHGEF18, ARHGEF3, ARID4A, ARID4B, ARL1, ARL4A, ARL4C, ARSJ, ATAD2, ATG14, ATG16L1, ATG2A, ATG2B, ATL3, ATP11A, ATP1A2, ATP2B2, ATXN1, ATXN7L1, B3GALT2, B4GALT6, BAHD1, BAMBI, BCL11B, BCL2L11, BCL2L2, BCR, BECN1, BHLHE41, BICD2, BICRAL, BMP2, BMPR2, BNC2, BNIP2, BNIP3L, BRMS1L, BTBD10, BTBD7, BTG3, C2CD2, C2orf69, C3orf70, CABLES1, CACUL1, CADM2, CALD1, CAMK2N1, CAMK2N2, CAMTA1, CAMTA2, CANT1, CAPN15, CAPRIN1, CAPRIN2, CASP2, CASP7, CC2D1A, CCDC25, CCL1, CCND1, CCND2, CCNG2, CCNJ, CCSER2, CD69, CDC23, CDC37L1, CDC40, CDCA7, CDKN1A, CELF2, CELSR2, CENPO, CENPQ, CEP120, CEP128, CEP170, CEP57, CEP97, CERS6, CHAF1A, CHD5, CHD9, CHIC1, CHRM2, CIC, CIT, CLIP4, CLOCK, CMPK1, CNGB3, CNN1, CNNM3, CNOT12, CNOT6L, CNOT7, COL19A1, COL4A3, COQ2, CORO2B, COX7A2L, CPEB3, CRAMP1, CREB5, CREBRF, CRIM1, CRIPT, CRK, CROT, CRTC3, CRY2, CRYBG3, CSGALNACT1, CSNK1G1, CSRNP3, CTDSPL, CTDSPL2, CTSA, CUL3, CXCL14, CXCL8, CYB561D1, CYBRD1, CYLD, CYP26B1, DAB2, DAZAP2, DCAF8, DCBLD2, DCUN1D3, DDHD1, DDIAS, DDX5, DENND10, DENND11, DENND6A, DERL2, DIP2A, DLGAP2, DMRTA2, DMTF1, DNAJB9, DNAJC16, DNAJC27, DNAL1, DNM2, DOCK4, DORIP1, DPYSL2, DPYSL5, DRD1, DSG4, DSTYK, DUSP2, DUSP8, DYNC1LI2, DYNLT5, DYRK1A, E2F1, E2F2, E2F3, E2F5, EEA1, EEIG1, EFCAB14, EFNB1, EFNB2, EGLN1, EGLN3, EGR2, EGR3, EIF2S1, EIF4G2, EIF4H, EIF5A2, ELK3, EMSY, ENPP5, EPB41, EPB41L5, EPHA4, EPHA5, EPHA7, EPHB4, ERBB3, EREG, ERI1, ERICH3, ETV1, EYA1, EZH1, F2R, F3, FAF2, FAIM2, FAM117A, FAM117B, FAM13A, FAM13C, FAM168A, FAM219B, FAM3C, FASTK, FAT2, FAT3, FAT4, FBXL5, FBXO10, FBXO21, FBXO31, FBXO41, FBXO48, FBXW11, FCHO2, FEM1C, FGD1, FGD4, FGD5, FGF4, FHIP2A, FIBIN, FJX1, FMNL3, FNBP1L, FNDC3A, FNDC3B, FOXF1, FOXJ2, FOXJ3, FOXK2, FOXL2, FOXQ1, FRMD4A, FRMD6, FRS2, FSTL4, FURIN, FXR1, FYCO1, FZD4, FZD7, GAB1, GABBR2, GALNT4, GATAD2B, GBF1, GCC2, GDA, GID4, GIGYF1, GIT2, GLIS3, GMCL1, GNB5, GNS, GOLGA1, GOSR1, GPD2, GPR137B, GPR137C, GPR6, GRAMD1A, GRHL2, GUCY1A1, GXYLT1, HABP4, HAPSTR1, HAS2, HAUS8, HBP1, HDAC4, HECA, HECTD2, HEG1, HIF1A, HLF, HMGA2, HMGB3, HPS5, HSPA8, HYCC2, ICMT, IGF2BP1, IKZF4, IL17RD, IL1RAP, IL25, INO80, INTS6, IP6K1, IQSEC1, IQSEC2, IRF1, IRF2BP2, IRF9, ISM1, ISM2, ITCH, ITFG1, ITGA4, ITGB8, ITPKB, JAK1, JAZF1, JCAD, JPT1, KAT2B, KCNJ10, KDM2A, KDM6B, KIAA0232, KIAA0513, KIAA1191, KIF23, KIF26B, KIF3B, KIF5A, KLF10, KLF11, KLF12, KLF3, KLHL12, KLHL20, KLHL28, KMT2C, KPNA2, KPNA3, KPNA4, KRT81, L3MBTL3, LAMA3, LAMP5, LAPTM4A, LASP1, LDLR, LDLRAD3, LDLRAP1, LHX6, LHX8, LIF, LIMA1, LIMK1, LITAF, LMO3, LPGAT1, LRATD2, LRFN5, LRIG1, LUZP1, LYPD6, LYST, M6PR, MAGI3, MAP3K11, MAP3K12, MAP3K14, MAP3K2, MAP3K3, MAP3K5, MAP3K8, MAP3K9, MAP7, MAPK1, MAPK4, MAPRE1, MAPRE3, MARCHF4, MARCHF6, MARCHF8, MARK4, MAST3, MASTL, MAT2B, MBD5, MBTPS1, MCF2L, MCL1, MECP2, MED12L, MED17, METAP1, MEX3D, MFAP3L, MFN2, MGLL, MICAL3, MID1, MIDN, MIER2, MIMS1, MINK1, MKLN1, MKRN1, MLLT1, MLLT6, MMP2, MMP24, MORF4L1, MPDZ, MRTFB, MSL1, MSMO1, MTERF4, MTF1, MTMR2, MTMR3, MTSS2, MTURN, MXD1, MYCL, MYCN, MYF5, MYLIP, MYNN, MYO1D, MYO5B, MYT1L, NAA30, NABP1, NAGK, NANOS1, NAPEPLD, NAV2, NBEA, NBEAL1, NBL1, NCKAP5, NCOA3, NDEL1, NEDD4L, NEUROD2, NEUROG1, NEUROG2, NFAT5, NFIB, NHLH1, NHLRC3, NHS, NHSL3, NIBAN1, NIN, NKIRAS1, NKX2-2, NKX3-2, NOL4, NPAS2, NPAS3, NPAT, NPLOC4, NR2C2, NR4A2, NR4A3, NRSN1, NTN1, NTN4, NTRK2, NTRK3, NUFIP2, NUP35, OCRL, OGA, OPCML, ORAI1, ORMDL3, OSBPL5, OSM, OSR1, OSTM1, OTUD3, OTUD4, OXR1, P2RX4, PAFAH1B1, PAFAH2, PAK5, PALLD, PANK3, PANX2, PAPOLA, PAPOLB, PARD6B, PBX3, PCDHA1, PCDHA10, PCDHA11, PCDHA12, PCDHA13, PCDHA2, PCDHA3, PCDHA4, PCDHA5, PCDHA6, PCDHA7, PCDHA8, PCDHAC1, PCDHAC2, PCMTD1, PCYT1B, PDCD1LG2, PDE3B, PDGFRA, PDLIM5, PEAK1, PEX5L, PFKFB3, PFKP, PFN2, PGBD5, PGM2L1, PHAF1, PHC3, PHF1, PHF6, PHLPP2, PHTF2, PIK3R1, PIKFYVE, PIP4K2A, PKD1, PKD2, PKN2, PKNOX1, PLAG1, PLAGL2, PLCB1, PLCXD3, PLEKHA3, PLEKHG1, PLEKHM1, PLEKHO2, PLS1, PLSCR4, PLXNA1, POLQ, POLR3G, POU6F1, PPARA, PPARD, PPP1R12B, PPP1R15B, PPP1R21, PPP1R3B, PPP2CA, PPP2R2A, PPP2R3A, PPP3R1, PPP6C, PPP6R1, PPP6R2, PRDM10, PRDM12, PREX1, PRKACB, PRR15, PRR16, PRRG1, PRRX1, PSD, PTBP1, PTEN, PTGDR, PTGER3, PTGFRN, PTGR3, PTP4A2, PTPDC1, PTPN21, PTPN3, PTPN4, PTPRD, PTPRJ, PTPRO, PURB, PXYLP1, QTMAN, RAB11FIP1, RAB11FIP4, RAB11FIP5, RAB12, RAB22A, RAB30, RAB5B, RAB8B, RABEP1, RACGAP1, RAD23B, RANBP6, RAP2C, RAPGEF1, RAPGEF2, RAPGEF4, RAPGEF5, RAPGEFL1, RAPH1, RARB, RASD1, RASGEF1A, RASL11B, RASSF2, RB1, RB1CC1, RBL1, RBL2, RBM15B, RBM24, RBSN, RCOR1, REEP3, RELL1, REPS2, RETREG2, RETREG3, RGL1, RGMA, RGMB, RHOC, RIMKLA, RND3, RNF128, RNF2, RNF38, RNF4, RNF6, RORC, RPS6KA1, RPS6KA2, RPS6KA3, RPS6KA4, RPS6KA5, RRAGD, RRM2, RSBN1, RSRP1, RUBCN, RUFY2, RUNDC1, RUNX1, RUNX3, RYBP, SACS, SALL1, SAMD12, SAMTOR, SAR1B, SASH1, SCAMP2, SCAMP5, SCD5, SCN1A, SCN2A, SCRT2, SEMA4B, SEMA4G, SEMA5A, SENP5, SERP1, SERTAD2, SESN2, SFMBT1, SFXN5, SGTB, SH2D5, SH3BP5, SH3PXD2A, SHANK2, SHOC2, SINHCAF, SIPA1L3, SIRPA, SIRT7, SKI, SLAIN2, SLC16A12, SLC16A9, SLC17A7, SLC1A2, SLC24A4, SLC25A27, SLC25A36, SLC29A2, SLC2A4, SLC30A7, SLC40A1, SLC41A1, SLC45A4, SLC46A3, SLC4A4, SLC4A7, SLC5A3, SLC6A9, SLC9A2, SLITRK2, SLITRK3, SMAD5, SMAD6, SMAD7, SMOC1, SMOC2, SMURF1, SNTB2, SNX16, SNX21, SNX9, SOBP, SOCS6, SORL1, SOS1, SOWAHC, SOX4, SP8, SPART, SPOPL, SPRY4, SPTBN1, SPTY2D1, SQSTM1, SRCIN1, SRGAP3, SRPK2, SRSF12, SS18L1, SSH2, SSX2IP, ST6GALNAC3, ST6GALNAC6, ST8SIA2, ST8SIA3, STAT3, STC1, STK11, STK17B, STK38, STRIP2, STX6, STYX, SUCO, SULF1, SUMF1, SUSD6, SV2B, SYNE1, SYNM, SYT7, TACC1, TAFA1, TAGAP, TAL1, TANC1, TANC2, TAOK3, TAPT1, TBC1D10C, TBC1D17, TBC1D20, TBC1D9, TBL1X, TBX3, TCF4, TCF7L1, TENM1, TENT5C, TET1, TET3, TGFBR2, TGOLN2, THRA, THRB, TIAM1, TIMM17A, TIMP2, TLCD3A, TLE4, TMBIM6, TMCC1, TMEM100, TMEM123, TMEM127, TMEM131L, TMEM167A, TMEM168, TMEM245, TMEM25, TMEM50B, TMEM64, TMUB2, TMX3, TNFAIP1, TNFRSF21, TNFSF11, TNKS2, TNRC6A, TNRC6B, TNS1, TOPORS, TP53INP1, TPPP, TRAPPC10, TRAPPC14, TRIM3, TRIM36, TRIM37, TRIM8, TRIP10, TRIP11, TRPS1, TRPV6, TSC22D2, TSG101, TSHZ3, TSPAN9, TTC39C, TTC9, TTPAL, TUSC2, TWF1, TXLNA, TXNIP, U2SURP, UBASH3A, UBASH3B, UBC, UBE2J1, UBE2W, UBE3C, UBFD1, UBXN2A, UCP3, UEVLD, UGDH, ULK1, UNK, UNKL, UPF3A, USF3, USP24, USP28, USP3, USP31, USP32, USP37, USP46, USP53, USP6, UTP25, UXS1, VANGL1, VASH2, VASP, VAV2, VEGFA, VLDLR, VPS13C, VSX1, WAC, WASF3, WDFY2, WDFY3, WDR37, WDR82, WEE1, WFS1, WIPF2, WNK1, WNK3, WWC2, XIAP, XRN1, XRRA1, XYLT1, YES1, YOD1, YPEL1, YPEL2, YPEL4, YTHDF3, ZBTB14, ZBTB18, ZBTB21, ZBTB33, ZBTB4, ZBTB41, ZBTB44, ZBTB47, ZBTB6, ZBTB7A, ZBTB8A, ZBTB9, ZC3H12C, ZC3H7B, ZDHHC1, ZDHHC9, ZFAND4, ZFP91, ZFPM2, ZFYVE16, ZFYVE26, ZFYVE9, ZHX2, ZIC1, ZNF148, ZNF2, ZNF202, ZNF217, ZNF236, ZNF25, ZNF264, ZNF280B, ZNF362, ZNF367, ZNF385A, ZNF512B, ZNF532, ZNF597, ZNF618, ZNF697, ZNF70, ZNF704, ZNF800, ZNFX1, ZRANB1
Column: mmc1.xlsx-TargetScan-Unnamed_33
Caption: results of the all target genes according to of each miRNA are given in **Table S1**  Table S1SARS-CoV-2 miRNA targets according to miRDB, TargetScan and miRanda analysis

Genes (451): ABCA13, ACACA, ACOT9, ACSL3, ACTN2, ADAMTS18, ADAMTSL3, ADGRB3, ADGRL1, ADNP2, AFF3, AGPAT5, AMOT, ANK3, ANKRD12, ANKRD13C, ANKS1B, ANO6, APPBP2, AQP6, ARGLU1, ARHGAP26, ARHGAP35, ARHGEF9, ARID3B, ARID4B, ARL4A, ARPC5, ARPP19, ASH1L, ATP1B1, ATP2B4, ATP6V1A, ATPAF1, ATXN1, BBS10, BCL11B, BCLAF1, BCLAF3, BEND4, BMF, BRD10, BTBD3, BTRC, C1orf115, C2CD5, C4orf46, CACNA1C, CADM1, CADM2, CALM2, CAMK2A, CAMK2D, CAV2, CAVIN2, CBX4, CC2D2B, CCDC9B, CCNL2, CD109, CD47, CDC42, CDH2, CDK6, CFAP126, CFAP91, CGGBP1, CHD7, CHFR, CHMP4B, CHRNB1, CISD1, CIT, CLCC1, CLIP2, CLSTN2, CMTM6, CNOT6L, CNR1, COL11A1, COPS8, CORO1C, CPEB2, CPEB4, CPLX1, CPNE4, CPSF6, CRACR2A, CREBRF, CREBZF, CREG2, CRIM1, CTDSPL2, CUL4B, CYTH1, DCAF5, DCK, DDX3X, DHX15, DIP2B, DLX3, DLX6, DNAJB9, DNAJC6, DUSP3, DYRK1A, DZANK1, ELMOD1, EMSY, ENAH, ENDOD1, ENPP5, ENPP6, ERAP1, EXOC5, EXOC6, FAM117B, FAM216B, FAR1, FBXO38, FBXW10B, FCHSD2, FLRT2, FLRT3, FMN2, FMO2, FOS, FOXC1, FOXP1, FZD8, GABRB3, GAL3ST4, GAN, GCNT1, GCNT2, GET1, GID8, GJC1, GLCE, GLYR1, GPBP1L1, GPRASP2, GRIA4, GSE1, HMG20A, HMGA2, HMGB1, HMMR, HNRNPM, HNRNPUL2, HS2ST1, HSPA12A, IGF1, IGF1R, IGSF3, IL33R, ILF2, INPP5F, INSC, IPCEF1, IPO5, ITPR2, JADE1, JMJD1C, JPH1, KCMF1, KCNG1, KCNIP4, KDM2B, KDM5B, KDM7A, KHDRBS3, KIAA1549, KIF3B, KIF3C, KLF12, KPNA4, KRAS, KRT17, KRTAP24-1, L2HGDH, LARP7, LEF1, LPGAT1, LRATD2, LRFN5, LRP1B, LRRC4, LYPD6, MAB21L2, MAFB, MAK, MAML1, MAP2K4, MBNL1, MCMBP, MDFIC, MECOM, MEGF10, MEI1, MEIS1, METTL8, MGME1, MKLN1, MOCS2, MORF4L1, MORF4L2, MPRIP, MRAP2, MRO, MSL2, MYBL1, MYT1L, MZT1, NAT1, NAT2, NCAM1, NCK2, NCS1, NDFIP1, NFIA, NFYB, NLGN3, NLGN4Y, NMB, NOLC1, NOVA2, NPTX1, NR2F2, NRAS, NRCAM, NRG1, NSUN4, NUDT10, NUDT15, NUFIP2, NXPH1, OCIAD1, ONECUT2, OTUD4, OXNAD1, P3H4, PABIR1, PAIP2B, PAK2, PAPPA, PARD6B, PAX6, PCDH17, PCDH9, PCDHA1, PCDHA10, PCDHA11, PCDHA12, PCDHA13, PCDHA2, PCDHA3, PCDHA4, PCDHA5, PCDHA6, PCDHA7, PCDHA8, PCDHAC1, PCDHAC2, PCDHB3, PCGF2, PCLAF, PDE4D, PDGFRA, PDK4, PFKFB2, PGGT1B, PGR, PHC3, PHOX2B, PIK3C3, PIP4K2B, PIP5K1A, PIPOX, PLA2G1B, PLCB2, PLCL1, PLS3, PLXNA1, PMEPA1, POLQ, PPP2R2C, PPP4R3A, PPT1, PRELID1, PRKAA2, PRND, PROM1, PROS1, PRPH2, PRRG4, PRUNE2, PSMA8, PTAR1, PTCHD1, PTGER2, PTGR2, PTPN11, PUM2, PXT1, PYROXD1, QKI, QSOX2, RALGAPB, RAPGEF2, RASA1, RASAL2, RBM27, RBMS3, RELT, REPS2, RFX7, RGS20, RHBDF1, RHOBTB1, RHOH, RIMS2, RIOX1, RMI2, RND3, RNF138, RNF139, RNF44, RPGRIP1L, RPRD1A, RPRD1B, RTKN2, SAMD5, SCGB2A1, SCGB2A2, SCN9A, SELENOT, SEMA3D, SETDB1, SGIP1, SH2D1B, SH2D2A, SH2D4B, SH3BGRL2, SIRPA, SKIDA1, SLAIN1, SLC12A5, SLC25A12, SLC26A7, SLC2A4RG, SLC30A7, SLC38A1, SLC39A14, SLCO4C1, SLITRK4, SMAD2, SMAD4, SMARCAD1, SMC1B, SMG1, SMPDL3A, SNX10, SORBS1, SORCS3, SOS1, SOX4, SOX7, SP8, SPINK1, SPN, SRSF1, SRSF5, SRSF7, SSR1, SSR3, ST8SIA1, SUPT16H, SYNJ1, SYT14, TCHH, TENM1, TENT4B, TEX14, TEX261, TFB2M, THRB, THSD7B, THUMPD3, TIMP2, TLE1, TMCC1, TMEM106B, TMEM170B, TMEM245, TMEM65, TMX3, TNFRSF1B, TNPO2, TNRC6B, TNS1, TOMM34, TOMM70, TPRG1, TRAM2, TRAPPC6B, TRIM58, TRPC3, TRPS1, TSHZ3, TTC9, TXNDC15, U2SURP, UBE2G1, UBL3, USP14, USP7, VAMP7, VAPA, VPS37A, VPS41, WAPL, WDR44, WNK1, WSB1, WSCD2, XRCC2, XRN1, ZBED4, ZBTB10, ZBTB33, ZBTB7B, ZC3H12B, ZCCHC14, ZFP14, ZIC4, ZMYM6, ZNF10, ZNF217, ZNF292, ZNF329, ZNF398, ZNF470, ZNF516, ZNF536, ZNF546, ZNF609, ZNF654, ZNF770, ZNF831, ZNRF1
Column: mmc1.xlsx-TargetScan-Unnamed_34
Caption: results of the all target genes according to of each miRNA are given in **Table S1**  Table S1SARS-CoV-2 miRNA targets according to miRDB, TargetScan and miRanda analysis

Genes (133): ABRAXAS2, AEBP2, ANKRD11, ANKRD52, ARK2N, ATP2C1, BRSK1, CALM1, CCDC120, CCNG2, CCSER2, CELF6, CEMIP2, CMTM4, CNTN4, CTDSP2, CXCL11, DAGLA, DAPK2, DCLK2, DCUN1D1, DIAPH2, DLG3, EBF1, EGLN3, ELMOD1, EML4, ENSA, ERG28, ERLIN2, EVA1C, FAM3A, FGF11, FOXN3, G3BP1, G3BP2, GAB1, GABARAP, GNG2, GTF2I, HABP2, HACD3, HDAC6, HIF1AN, HIPK2, HIPK3, HOXA3, IL16, ILF3, JADE2, JMJD6, KATNAL1, KDSR, KIF3B, KLF4, LARP6, LAT, LDLRAD3, LMO4, LNPK, MACROH2A1, MAF, MAP3K2, MDGA1, MEF2D, MEMO1, MRE11, MTF1, MTUS1, NCS1, NEU3, NF2, NHLRC3, NHS, NOS1AP, NTRK2, OPCML, PAPLN, PAPPA, PARM1, PARVA, PATL1, PCGF3, PDE7B, PJA2, POLD3, PPM1B, PPP1R12A, PPP1R9A, PRICKLE2, PRPF40A, PURB, RAD23B, RAF1, RALGAPB, RCOR1, RNF141, RNF216, SENP5, SH3TC2, SLC25A25, SLC6A2, SMAD3, SMAD4, SMCR8, SMG7, SNAPC3, SNX19, SOX4, SOX8, SPTSSA, ST13, ST8SIA1, STRN, STX6, SUDS3, TCEANC2, TENM4, THAP3, TMEM170B, TMEM63C, TNPO1, TRIM8, TRIOBP, TSHZ1, TTPAL, UBA6, UBE2V2, WDHD1, ZCCHC2, ZDHHC14, ZNF710, ZRANB2
Column: mmc1.xlsx-TargetScan-Unnamed_35
Caption: results of the all target genes according to of each miRNA are given in **Table S1**  Table S1SARS-CoV-2 miRNA targets according to miRDB, TargetScan and miRanda analysis

Genes (312): ABCC4, ABHD13, ABL2, ACAP2, ACVR1C, ADAM9, ADCY9, ADH6, ADRA1A, AEBP2, AFAP1L2, AGPAT3, AKAP6, AKT1, AKT2, ANKRD12, ANKRD22, ANKS1B, AP1AR, AQP11, ARFGEF1, ARHGAP21, ARHGEF9, ARK2C, ARPP19, ASB13, ATP10A, ATP6V1G1, ATRN, BAAT, BCL11B, BCL2L2, BEST3, BICRAL, BIVM, BMI1, BPNT2, BPTF, BSN, BTBD1, BTBD10, BTBD7, BTBD9, BTNL3, C16orf82, C4orf46, CALCOCO1, CALM1, CAPRIN1, CATSPERT, CCDC25, CCDC88A, CCP110, CCPG1, CD83, CDC6, CDH10, CDH11, CDH17, CELF2, CHD1, CLDN18, CNTF, CPA3, CPEB3, CPEB4, CREB5, CREBZF, CTDSPL2, CXCL9, DCLK1, DCP1A, DCTD, DGCR2, DIP2B, DOCK5, DROSHA, DTX4, EFNB1, EHF, ELL2, ELMOD1, EML4, ENAH, EPC2, EPM2AIP1, FAM117A, FAM120A, FAM216B, FERRY3, FGD6, FLCN, FLG2, FLT3, FOSL2, FOXN3, FYRD1, GABPA, GABRB2, GALNT1, GALNT15, GARRE1, GATA3, GIGYF2, GKAP1, GLIS3, GNAI3, GNG2, GRK3, GXYLT1, HCAR1, HDAC9, HIF1A, HIP1, HIPK2, HMGB1, HNRNPR, HNRNPUL1, HOMEZ, HOXB4, HS6ST3, HYAL3, IGDCC4, IGF2BP3, IGFBP5, ING5, INTS2, ITCH, ITPR2, KANK4, KCNA1, KCNMB2, KIF3C, KLF12, KLHL6, KPNB1, L2HGDH, LANCL1, LASP1, LCOR, LEMD1, LETM1, LHCGR, LMBRD1, LMO3, LNPEP, LPP, LRCH2, LRIF1, LRRC58, LSM14A, LYRM7, LYST, MACROD2, MAP2K4, MAPK1, MARCKS, MBNL1, MECP2, MED13L, MED14, MEDAG, MEIS2, MGAT4A, MID1, MMGT1, MMP16, MTMR4, MYO10, MYO5A, MYO5B, MYORG, NAPB, NBEA, NCKAP1L, NDRG3, NEUROD4, NFIB, NOTCH1, NPR3, NSUN7, NUCB2, NUFIP2, OGA, OLFM3, OTUD4, P4HA1, PAH, PAIP1, PBOV1, PCMTD1, PDE7B, PEG10, PGAP1, PHACTR2, PHACTR3, PHC3, PHF6, PHLDA1, PHOX2B, PIGX, PLCB1, PLXNA4, PMAIP1, PPIP5K2, PPP1R15B, PRDM10, PRKAB2, PRKG1, PTGER3, PTPN11, PTPRD, PTPRM, PTPRT, PXYLP1, QRSL1, RAB11A, RAB6A, RANBP3L, RAPH1, RARA, RB1CC1, RBFOX1, RCAN2, RIC8B, RIMKLB, RNASE4, RREB1, RTN4, RWDD1, SAMD12, SARAF, SEL1L, SERPINA5, SGCD, SH2D4B, SHB, SLAIN2, SLC12A2, SLC12A6, SLC16A2, SLC46A3, SLC4A8, SLC6A17, SLC71A1, SLCO2A1, SLMAP, SMAP1, SMARCA2, SNRPE, SOCS6, SOWAHC, SP6, SPAG9, SPTBN1, SRA1, SRL, SRSF12, SS18, SSX2IP, ST8SIA2, ST8SIA4, STEAP4, STK4, STXBP5L, SYT11, TANC2, TBL1X, TEAD1, TECPR2, TENT4B, TENT5C, TGFB2, TGFB3, TLNRD1, TMEM215, TMEM65, TMX3, TNFRSF19, TPP2, TRAM2, TUBB6, TXNDC12, U2SURP, UBE2B, UBL3, UQCRH, USF3, VAPA, VAPB, VAV2, WASL, WDR20, WIPF2, WWC2, XIRP1, XK, XTBD1, YTHDF3, YWHAZ, ZBTB14, ZC3H11A, ZDHHC2, ZDHHC5, ZFAND5, ZFHX3, ZFHX4, ZNF182, ZNF207, ZNF331, ZNF451, ZZEF1
Column: mmc1.xlsx-TargetScan-Unnamed_36
Caption: results of the all target genes according to of each miRNA are given in **Table S1**  Table S1SARS-CoV-2 miRNA targets according to miRDB, TargetScan and miRanda analysis

Genes (125): ABAT, ADAM2, ADCY7, AFF2, AK2, ANK3, ANO8, AOC3, APC, API5, ARHGAP26, BCLAF1, BHLHE41, BORA, BTBD9, C12orf42, C21orf91, CACNA2D2, CAPN3, CARF, CDC14B, CDC16, CELF6, CLEC5A, CNOT6, COL11A1, COL22A1, CREBBP, CRELD1, CXCL9, DDX46, DEXI, FBN1, FBXO33, FBXW7, FMR1, FOXP2, FUBP3, FZD3, GDF11, GUF1, HNRNPA1, HNRNPH3, IGF1R, IGF2BP2, IGFBP5, JPH4, KCNE3, KCNJ13, KCTD12, KCTD2, KHDRBS1, KPNA4, LAMP2, LMOD3, LRRTM3, MAN2A1, MANBA, MAP7, MBNL2, MCM6, MDGA1, MEF2C, MEIS2, MEMO1, METTL8, MORF4L1, MS4A4A, MTDH, MYB, MYBL1, NAA15, NCBP2, NRIP1, NRK, NSL1, ONECUT2, PEG10, PHYHIP, PLEKHM1, PLXNA4, POU2F2, POU4F1, PPP1R12B, PRKD1, PRND, PRSS23, PTGFRN, PTGS1, RAB10, RAB1A, RAB35, RDX, RNF114, RPS29, RUNX1T1, SAE1, SALL1, SEC23A, SELENOF, SH2D4B, SMAP2, SUN1, TBL1X, TCFL5, TENT4B, TET2, THRB, TMEM154, TXLNA, TYRP1, USF3, VASH2, VGLL3, WDR7, WNK1, XPO1, XYLT2, YY1, ZBED4, ZBTB1, ZC3H7B, ZCCHC14, ZIC5, ZMYND11
Column: mmc1.xlsx-TargetScan-Unnamed_37
Caption: results of the all target genes according to of each miRNA are given in **Table S1**  Table S1SARS-CoV-2 miRNA targets according to miRDB, TargetScan and miRanda analysis

Genes (71): ARHGAP26, CLPX, COXFA4L3, CPEB3, CPEB4, CRTC3, EGR4, FBXO21, GLIS3, GOSR1, HIF3A, ICMT, IL21, ITGB8, KLF3, KMT5A, METTL8, MRPS25, MYT1L, NEGR1, NFAT5, NONO, NRXN3, PCDHGA1, PCDHGA10, PCDHGA11, PCDHGA12, PCDHGA2, PCDHGA3, PCDHGA4, PCDHGA5, PCDHGA6, PCDHGA7, PCDHGA8, PCDHGA9, PCDHGB1, PCDHGB2, PCDHGB3, PCDHGB4, PCDHGB5, PCDHGB6, PCDHGB7, PCDHGC3, PCDHGC4, PCDHGC5, PDP1, PPP1R8, PPP3CA, PRSS35, PTPN12, RBSN, SDHC, SELENOT, SH3BP5, SH3TC2, SHC1, SHPK, SKAP2, SLC12A6, SMAD3, SORBS2, SPTBN1, SPTSSA, SS18, TARDBP, TENM4, UBE2E3, UBTD2, USP8, WBP1L, XPO4
Column: mmc1.xlsx-TargetScan-Unnamed_38
Caption: results of the all target genes according to of each miRNA are given in **Table S1**  Table S1SARS-CoV-2 miRNA targets according to miRDB, TargetScan and miRanda analysis

Genes (858): AAK1, ABCC9, ABCE1, ABI1, ABLIM3, ACBD5, ACKR3, ACTN4, ACVR1B, ACVR1C, ACVR2B, ADAMTS6, ADCY3, ADCY8, ADCYAP1, ADGRB3, ADIPOR2, ADRA2B, AEBP2, AGGF1, AGK, AGPAT5, AHCTF1, AHNAK, AHR, AIP, AJAP1, ALDH5A1, ALG11, AMMECR1L, AMOTL2, ANGPT1, ANGPT2, ANGPTL2, ANKH, ANKRD11, ANKRD13C, ANKS1B, ANO1, ANO4, ANTXR1, AP1S1, APLP2, ARAP1, ARFGEF2, ARHGAP20, ARHGAP24, ARHGAP42, ARHGEF11, ARHGEF6, ARID3A, ARID4A, ARK2N, ARMCX5, ARPP19, ASF1A, ASH1L, ATF1, ATN1, ATP10A, ATP11C, ATP1B2, ATP23, ATP2B2, ATP2B4, ATP6V0A2, ATP7B, ATP8B2, ATRN, ATRX, ATXN2, AUH, B4GALT6, BACH2, BAZ2A, BCAT1, BCL2, BCL2L2, BCL6, BCL9L, BCOR, BDNF, BDP1, BEND3, BHLHE40, BICDL1, BLTP2, BMPR1B, BMPR2, BNC2, BNIP2, BOD1L1, BSN, BTF3L4, C1orf174, C1orf56, CA13, CAB39, CACNB1, CACNB4, CADM1, CADM4, CALM1, CALN1, CANX, CAPN12, CAPZA2, CASZ1, CBL, CBX3, CBX4, CCAR1, CCAR2, CCDC6, CCDC89, CCND1, CCNE2, CCPG1, CD81, CDC14A, CDH11, CDK14, CDKN1C, CDON, CDYL, CELF6, CENPN, CENPP, CEP97, CHD3, CHD6, CHIC1, CHM, CHST2, CILP, CLCN6, CLSTN3, CNEP1R1, CNOT11, CNOT6L, CNOT8, CNTNAP1, COBLL1, COG6, COL4A4, COLGALT2, COMMD6, COPS7A, CPEB2, CPEB4, CRACD, CREBBP, CREBL2, CREBZF, CRISP3, CRISPLD1, CRK, CRY1, CS, CSMD2, CTDSP1, CTIF, CTNND1, CXCR4, CYCS, CYGB, CYP20A1, CYP26B1, DACH1, DAGLA, DCAF10, DCDC2, DCTN6, DDX60, DEDD, DEK, DENND11, DENND4C, DEPDC1, DGKG, DHX15, DHX40, DIO3, DIP2C, DLG1, DLG2, DLG3, DLGAP2, DLL1, DLL4, DLX3, DMBX1, DMD, DMRTA2, DMTF1, DMTN, DNAAF9, DNAH5, DNAJA1, DNAJB4, DNAJC13, DNAJC6, DNAL4, DNM1L, DNMT3A, DOT1L, DPP6, DPY19L4, DYNLT5, E2F4, EBF1, EDA, EDEM3, EDN2, EDNRA, EEA1, EFCAB14, EFNA1, EFNA3, EHBP1, EHD1, EHHADH, EIF1AX, EIF2S1, EIF4G1, ELAVL1, ELL2, ELMO2, EMC1, EMP2, ENSA, EOGT, EP300, EPS15, EPS8, ERBB4, ERCC3, ERCC4, ERCC6L2, ERG, ERLEC1, ERO1A, ESRRG, ETNK1, ETS1, ETV1, EXOC5, FAM107B, FAM117B, FAM120C, FAM131A, FAM133B, FAM151B, FAM162B, FAM217A, FAM3C, FAM76B, FAR1, FAT3, FAXC, FBRS, FBXO30, FBXO34, FBXO42, FBXO9, FCHO2, FEM1C, FGF7, FGFR3, FIGN, FKBP9, FKTN, FLRT2, FLT3LG, FNIP1, FOXF1, FOXF2, FOXN3, FOXO1, FOXO3, FRAS1, FREM2, FRMD6, FRMPD4, FUBP3, FYTTD1, FZD1, FZD8, GABRB2, GABRB3, GAD2, GALNT13, GALNT2, GALNT6, GARRE1, GAS1, GATAD2B, GDF6, GHR, GID8, GJB6, GK, GLIS1, GPN3, GPR180, GPR85, GRHL1, GRHL3, GRIA2, GRIA4, GRIN2B, GRK3, GRSF1, GSTT2, GSTT2B, HCN1, HDAC1, HDAC3, HEATR5A, HELZ, HERC2, HERC3, HES7, HEXIM1, HIPK1, HK3, HLF, HMGXB4, HNRNPA3, HNRNPH3, HOXA1, HPCAL1, HSPA13, HSPA9, HTRA2, HVCN1, ICE2, ID2, IDH1, IGF1R, IGF2BP1, IGF2R, IKZF2, IL7, INCENP, INPP5A, INSR, INTS6L, IP6K1, IQGAP1, IQSEC2, IRS2, ISM1, ITCH, ITGAV, ITGB8, ITPKB, ITSN1, JKAMP, JMJD1C, JUN, KAT6A, KCMF1, KCNG3, KCNMA1, KCNQ3, KCTD1, KCTD12, KDM2A, KDM6A, KDM7A, KDR, KIAA1217, KIAA1549L, KIF11, KIF3C, KIT, KLF11, KLF4, KLHL11, KLHL28, KLHL9, KPNA4, KRIT1, KSR2, L3MBTL3, LAMA3, LARP4, LCORL, LDLRAD4, LEMD3, LENG1, LIMD2, LIN28A, LIN54, LIPG, LMO1, LMO3, LMO7, LNPK, LOXL3, LPCAT4, LRCH2, LRP4, LRRC40, LRRFIP2, MACROD2, MAD2L1BP, MAF, MAFK, MAGEL2, MAGI1, MALT1, MAML3, MANBA, MAP2, MAP3K12, MAP3K2, MAPK1, MAPK3, MAPKAP1, MARCHF5, MARCHF7, MAST1, MBD2, MBNL1, MCMBP, ME3, MECP2, MED26, MED31, MEF2A, MEF2C, MEGF9, MEIS1, METTL4, MEX3B, MGAT4A, MIDEAS, MINAR1, MKRN2, MMP16, MMRN1, MMS22L, MNT, MNX1, MORF4L1, MPDZ, MRGBP, MRPS25, MRPS35, MSANTD2, MTDH, MTF2, MTMR12, MTMR3, MTRF1, MXD1, MXD4, MYADM, MYCBP, MYCBP2, MYF6, MYH9, MYO1E, MYRF, N4BP1, NAA15, NAA25, NAA50, NAMPT, NASP, NBEA, NCALD, NCOA3, NCSTN, NDEL1, NDNF, NDST1, NDUFA2, NECAP1, NEUROD1, NFAT5, NHLH2, NIBAN1, NIPBL, NLGN2, NLGN3, NLGN4X, NMT1, NOVA1, NPAS2, NPTN, NR4A2, NRARP, NREP, NRF1, NRIP1, NRXN1, NRXN3, NTF3, NUDT4, NUFIP2, NYAP2, OGA, ONECUT2, OPA1, OPRK1, ORC6, OSBP2, OSBPL3, OTP, OTUD4, OXSR1, OXTR, PABIR1, PABIR2, PACSIN1, PAFAH1B1, PAG1, PAPPA, PAQR8, PARM1, PARP11, PBOV1, PBRM1, PCCA, PCDH10, PCDH19, PCDH7, PCF11, PCGF3, PCNX1, PCSK2, PDCD10, PDE4D, PDE7A, PDGFRA, PDPK1, PEG3, PEX14, PGGT1B, PHACTR2, PHC3, PHF12, PIAS1, PIK3R1, PIP4P1, PJA2, PLAGL2, PLEKHG1, PLPP3, PLPPR4, PLSCR3, PLXNA2, PMEPA1, PODN, POGZ, POLK, POLR3G, PPARD, PPIL4, PPM1K, PPM1L, PPP1CB, PPP1R9B, PPP2R3A, PPP3CC, PPP6R1, PRAG1, PRDM13, PRDM16, PRDM4, PRELID2, PRIMA1, PROSER2, PRP4K, PRRC2B, PRRC2C, PRRX1, PSD3, PSMA8, PSMC3IP, PTBP3, PTCH1, PTEN, PTF1A, PTGS2, PTK2, PTPN1, PTPN3, PTPRB, PTPRD, PTPRK, PURA, PWWP3B, QKI, R3HDM2, RAB11FIP1, RAB11FIP2, RAB11FIP3, RAB18, RAB6A, RABGAP1, RABL3, RAI1, RALBP1, RANBP1, RANBP10, RANBP9, RAP1A, RASSF5, RAVER2, RBAK, RBFOX2, RBM12, RBM23, RC3H2, RCOR1, REEP5, RELCH, RERE, REV1, RGS6, RHOBTB2, RHOH, RIC8B, RICTOR, RNF138, RNF19A, RNF44, RNMT, ROBO2, ROCK2, RPGRIP1L, RPS17, RPS6KA3, RPS6KB1, RRAS2, RRM2, RRP15, RSBN1, RTKN2, RUFY3, RYBP, SACS, SAV1, SBF1, SBF2, SCARA5, SCN2A, SCN3A, SCUBE1, SDC1, SEC24D, SEMA3F, SENP3, SERPINB3, SERPINB4, SETD3, SFRP2, SGCD, SGIP1, SGSM1, SH3RF1, SIRT1, SKA1, SLAIN2, SLAMF8, SLC16A7, SLC1A2, SLC25A37, SLC26A7, SLC2A1, SLC30A4, SLC38A4, SLC40A1, SLC4A4, SLC6A1, SLC6A20, SLC7A2, SLC9A6, SLK, SMAD2, SMAD6, SMAD7, SMAP1, SMCHD1, SMCR8, SMOC1, SNAP25, SNAP91, SNCA, SNTB2, SNX1, SNX9, SORBS1, SORCS3, SOS2, SOWAHC, SOX21, SOX4, SP1, SP3, SP4, SPAG9, SPATA18, SPEN, SPRED1, SPRED2, SPRY3, SPRY4, SPTLC2, SRCIN1, SRPRA, SRRM1, ST13, STAG2, STK4, STRIP1, STRN3, STX12, STXBP1, STYX, SUN1, SUSD5, SUSD6, SVEP1, SVIL, SYNGAP1, SYNGR1, SYNPO2, SYP, SYT11, TACC1, TAF4, TANC2, TBC1D12, TBC1D9, TBCCD1, TBX5, TCF12, TCF20, TCF4, TEAD1, TEC, TECRL, TET1, TFCP2, TFPI2, TGFBR1, TGFBR2, THAP2, THAP3, TIMP3, TM9SF3, TMED7, TMEFF2, TMEM100, TMEM127, TMEM170B, TMEM220, TMEM50A, TMEM59L, TMEM69, TMTC1, TNFAIP3, TNFRSF10B, TNKS2, TNPO1, TNRC18, TNRC6B, TNS1, TOB2, TP53INP2, TP63, TPMT, TRAPPC8, TRUB1, TSHZ1, TSPAN12, TTC7A, TTLL5, TTYH3, TWSG1, UBALD2, UBAP2L, UBE2H, UBE2I, UBXN7, UGCG, UQCC1, USP11, USP34, USP42, USP45, USP6NL, USP9X, UTY, UVRAG, VAMP2, VAMP4, VANGL2, VCAN, VCL, VEGFA, VEGFC, VEZF1, VMP1, VPS13B, VPS13C, WDR17, WDR3, WDR31, WDR55, WEE1, WIPF1, WNK1, WNT11, WNT5A, WNT5B, WWP2, XIAP, YAF2, YIPF2, YPEL2, YTHDF3, ZBTB10, ZBTB18, ZBTB34, ZBTB38, ZBTB7A, ZC2HC1A, ZC3H4, ZC3H6, ZC3H7B, ZC4H2, ZDHHC17, ZFAND5, ZFP36L1, ZFYVE1, ZFYVE21, ZIC1, ZMYND11, ZNF142, ZNF146, ZNF148, ZNF182, ZNF236, ZNF384, ZNF449, ZNF521, ZNF569, ZNF609, ZNF655, ZNF713, ZSWIM8, ZZEF1
Column: mmc1.xlsx-TargetScan-Unnamed_39
Caption: results of the all target genes according to of each miRNA are given in **Table S1**  Table S1SARS-CoV-2 miRNA targets according to miRDB, TargetScan and miRanda analysis

Paper: PMC7773562 (part 4 of 4)
